Paper: PMC11652873
Gene lists read by software from the paper's tables and supplementary files (Rummagene). Names were converted to human gene symbols, whatever the organism studied; row order is not kept.

Column: main.nxml-Table_4-Gene_name
Genes (20): G6PC1, PCK1, PRKAG3, SPP1, C5, KNG1, LPAR2, RASL10B, F2, MLKL, HMGCS2, GAS2L2, NMB, FADS6, CSRP3, ACSL6, COL6A6, APOC3, C6, C9

Column: mmc1.xlsx-Sheet1-Supplementary_Table_S1_Highly_expressed_differential_genes_in_LRFI_and_HRFI
Genes (41): ALDOB, RBP4, FGG, DKK2, ALB, RERGL, HFM1, HPGDS, G0S2, CCN3, FGA, SERPINF2, RXFP3, LCAT, C3, FAM180B, KBTBD12, ACSL6, KY, CRH, GABRG2, RASL10B, PSPH, BAG2, PNPLA8, ZNF385B, G6PC1, TINAG, LHFPL5, FOXD1, COL6A6, FBXO32, SESN2, SAA2, HPX, SLC22A3, FGB, WNT2, TMEM82, PRKAG3, NR4A3
